Paper: PMC2955617
Gene lists read by software from the paper's tables and supplementary files (Rummagene). Names were converted to human gene symbols, whatever the organism studied; row order is not kept.

Column: 1476-4598-9-257.nxml--Kinase
Caption: the top 100 phosphorylated substrates revealed the most activated kinases in myxoid liposarcoma (table **2**)  Top 100 activated kinases and targeted drugs in myxoid liposarcoma cell lines and primary culturesCK2LCKFYNCAMK2BPRKACAMAPK1KITCSNK1A1CIBGSK3LYNBTKPKCAKT1PKM2CAMK1CHEK1CHEK2PLK3TTNABLINSREGFRMETSRCRPS6CKMAP2K3GRK1JAK1MAPKAPK2ALKATMPKN1PDGFRBCDK2CCRKCDC2
Genes (32): AKT1, PLK3, INSR, PKN1, CAMK2B, CDK20, KIT, JAK1, GRK1, MAPK1, SRC, ATM, CDK2, MAPKAPK2, TTN, CHEK1, EGFR, PRKACA, MET, BTK, LCK, CHEK2, LYN, PDGFRB, CAMK1, CSNK1A1, ALK, PRRT2, FYN, MAP2K3, RPS6, PKM
